Paper: PMC8955053
Gene lists read by software from the paper's tables and supplementary files (Rummagene). Names were converted to human gene symbols, whatever the organism studied; row order is not kept.

Column: molecules-27-01814.nxml--Unnamed_0; molecules-27-01814.nxml--Compounds
Caption: (http://lmmd.ecust.edu.cn/admetsar2/ accessed on 20 November 2021), and the calculated ADMET parameters were highlighted in **Table 4**  ADMET profile calculations for ST1–ST15ST1ST2ST3ST4ST5ST6ST7ST8ST9ST10ST11ST12ST13ST14ST15
Genes (10): SDCBP KLF6 CRYBG1 MMP11 ST14 DENND2B ST13 ST7 CD82 RECK
